Paper: PMC11412527
Gene lists read by software from the paper's tables and supplementary files (Rummagene). Names were converted to human gene symbols, whatever the organism studied; row order is not kept.

Column: pone.0310718.s001.xlsx-Sheet1-Likely_Pathogenic_variants_indentified_in_connective_tissue_gene_panel_Control_data
Genes (27): SLC39A13 COL5A1 C1S PRDM5 COL9A2 COPB2 ADAMTS2 NOTCH2 ATP6V1A PIEZO2 LRP2 FBN1 SEC24D FBN2 COL11A2 ALDH18A1 LMNA KDELR2 ZNF469 COL12A1 PYCR1 TNXB GORAB LRP5 FKBP14 VCAN COL9A1

Column: pone.0310718.s002.xlsx-All_0_01-Supplement_2
Genes (179): DSG3 GALNT12 USP20 RASAL3 SLC1A7 ESYT3 RAD18 ITGA5 TMEM64 RGS12 NOS3 COLGALT1 KRT10 EYA2 NR3C1 FGF6 FAM184B RASA3 SLC25A46 PKN1 SLC4A8 CRYBG3 TSSK3 TOGARAM1 SMAP2 TIGD4 ZFHX2 SLC5A4 C1orf56 MICALL2 PLEKHG2 TUBB8 USP38 OR13J1 KANK1 MROH2B SLC12A1 SLC25A40 WDR97 ZFYVE27 SDE2 PGR FBN2 MYOF IRF8 ACOT8 SCAF8 PAPSS1 RIPOR1 RUSC1 TAX1BP1 SPTBN2 KCNH6 AJAP1 ZNF446 TRMT2A MCOLN3 SLC17A5 UBE2O EVA1A GBP1 ITIH2 UBP1 WDR87 VPS52 UPF1 CDC42BPB AMBP C1RL LHX4 PIGL MFSD2B CEMIP EIF2B2 PIK3AP1 BMP1 WFDC1 MPV17L STK16 FREM2 FADS3 ARFGAP3 SAMD11 ANXA3 HMCN1 NUCB1 HSP90AA1 VPS18 MEGF8 OGFOD3 AIFM3 IQCE DPP7 AK7 S1PR4 DET1 KLHDC2 RP1 MMP15 BMPR1A PTPRF PNLIPRP3 UGT2B15 ACADL TCF25 HID1 OR10G3 SPAST PLEKHD1 H3C6 SLC5A8 GAS6 PREX2 CMSS1 CCM2 TMLHE ARHGAP15 RAP1GAP2 DXO HAPLN3 FECH PHGDH MYOM3 MPO AARS2 KLHL27 RFXAP DHX58 CHADL SLC12A8 DNHD1 RAMP2 FBXO36 VARS1 SEC23IP CHRNA4 FGF8 PAK5 NASP RUFY1 IFT122 GRIA1 CFAP206 EIF2B3 GRXCR2 ARCN1 FCER2 HEATR4 ESRRB COL17A1 HERC5 GAN SSX1 CACNA1I CPAMD8 TAF1A MAN1B1 GREB1 EXOC3L4 OXR1 COL19A1 STON2 RBM12 SBF1 FGD5 SLC4A1AP VEGFB GEMIN2 SF1 RADX NYAP2 SYT4 PDGFA VWA7 LRP12 ATP6V0A1 LIMCH1 MFSD12 PKD1L2
